Gene lists read by software from the paper's tables and supplementary files (Rummagene). Names were converted to human gene symbols, whatever the organism studied; row order is not kept.

Genes (5): MX1, IFIT2, CXCL10, CXCL8, RPS28
Column: pharmaceuticals-14-00715.nxml--Gene
Caption: keratinocytes was performed as previously described [19] using a panel of primers indicated in **Table 1**  Sequences of primers used for RT-qPCRCXCL8CXCL10G3PDHIFIT2MX1ViperinRPS28TNF-α

Paper: PMC8398704
